Paper: PMC11520440
Source: Rummagene, which extracts columns of genes from supplementary tables. Genes are given as human symbols even where the study used another organism, and not in the table's order.

Column: JCMM-28-e70186-s001.xlsx-Sheet1-Supplemental_table_3_Primers_for_qRT-PCR_analysis
Genes (5): AR, GOLM1, KLK3, NKX3-1, TMPRSS2

Column: JCMM-28-e70186-s004.xlsx-Sheet1-Unnamed_1
Genes (23): GOLM1, IPO9, KRT13, MT-CO2, NDUFB10, NDUFB9, NDUFV1, PDS5A, PHB2, PSMC3, PSMD1, PSME1, RPS4X, SCAMP3, SLC25A11, SPRR3, SRPRB, STAT3, SYMPK, TPR, UQCRC1, VAPB, XPO4
